Gene lists read by software from the paper's tables and supplementary files (Rummagene). Names were converted to human gene symbols, whatever the organism studied; row order is not kept.

Genes (5): ATF3, ADM, SELE, GAPDH, ATF4
Column: Table1.DOCX-0-Gene
Caption: Click here for additional data file

Paper: PMC9871596
